Paper: PMC4538206
Source: Rummagene, which extracts columns of genes from supplementary tables. Genes are given as human symbols even where the study used another organism, and not in the table's order.

Column: ejhg2014265x1.xls-גיליון1-Unnamed_4
Caption: Click here for additional data file
Genes (6): ANKRD27, CYP4F22, KLC3, PTCD3, SLC44A2, TJP2
